Paper: PMC8180613
Source: Rummagene, which extracts columns of genes from supplementary tables. Genes are given as human symbols even where the study used another organism, and not in the table's order.

Column: main.nxml--Gene_name
Caption: oligos were purchased from IDT (Integrated DNA Technology). The primer sequences are given in **Table 1**  Sequence of primers used for this workETS1MMP2MMP9VIMVEGFL19
Genes (5): ETS1, MMP2, MMP9, VEGFA, VIM
